Source: Rummagene, which extracts columns of genes from supplementary tables. Genes are given as human symbols even where the study used another organism, and not in the table's order.

Genes (5): CCL2, IL10, CXCL10, IL6, MMP9
Column: 41598_2026_70988_MOESM1_ESM.docx-0-Mediator

Paper: PMC13575125
